Gene lists read by software from the paper's tables and supplementary files (Rummagene). Names were converted to human gene symbols, whatever the organism studied; row order is not kept.

Genes (7): CD27 CD4 CD44 CD69 CD8A KLRG1 SELL
Column: dmm-19-052671-s1.pdf-1-Marker

Paper: PMC12893035
